Paper: PMC7501063
Source: Rummagene, which extracts columns of genes from supplementary tables. Genes are given as human symbols even where the study used another organism, and not in the table's order.

Column: main.nxml--Chemokine_cytokine_receptors
Caption: their repository of immunomodulatory molecules, platelets store many chemokines and cytokines within their granules [118](**Table 2**)  Platelet chemokine /cytokine receptorsChemokinesCCR1CCR3CCR4CXCR1CXCR4CYTOKINESIFNGRTNFRTGF-Beta RIL1R
Genes (7): IL1R1, CXCR1, CCR4, CCR3, CXCR4, CCR1, IFNGR1
